Paper: PMC5918694
Gene lists read by software from the paper's tables and supplementary files (Rummagene). Names were converted to human gene symbols, whatever the organism studied; row order is not kept.

Column: NIHMS958974-supplement-6.xlsx-CellReports_Data_S5-Hugo_Symbol; NIHMS958974-supplement-5.xlsx-CellReports_Data_S4-Hugo_Symbol
Caption: level resolution. We provide mean classifier scores for all nucleotide (Data S4) and amino-acid (**Data S5**)
Genes (38): ERBB3, BRAF, RASA1, RAC1, MET, FGFR1, MAP2K2, PTPN11, ERBB4, MAPK1, ALK, ARAF, HRAS, NTRK1, NF1, ERBB2, MAP2K1, KIT, RET, EGFR, IGF1R, CBL, FGFR4, NRAS, PDGFRB, SOS1, KRAS, PDGFRA, FLT3, GRB2, RAF1, FGFR3, FGFR2, NTRK2, NTRK3, RIT1, ERRFI1, ROS1

Column: NIHMS958974-supplement-4.xlsx-RESUB_Data_S2-Data_S3_Model_coefficients_for_Ras_activation_status_classification_related_to_Figure_2
Caption: tumors with wild-type Ras (Figure 2C). The full classifier gene weights are provided in **Data S3**
Genes (97): PBX3, PYCR1, PTPRJ, ANXA11, POC1B, HTRA3, TRIB2, SMAD5, SERPINB6, AGPAT2, EIF3M, DUOX2, TRIM2, CMAS, CCDC9B, MLPH, DLG3, COPS7B, KRT18, IL17RE, SECISBP2, CNN2, STK38L, LPIN2, HID1, H2BC21, MGLL, EPB41L2, TRANK1, PHC2, ZNF322, PPP1R3B, TSG101, MMS19, RHOC, CISH, FOXO1, PPA1, LRG1, RABL6, KCNN4, TBC1D14, FAM222B, SLC75A1, MVB12B, PTPA, DUSP4, VASP, AZI2, UNC13D, ERRFI1, LRCH1, LPGAT1, URB1, UBE2S, MRPS35, ATOSB, CDC42BPA, CARS1, TNFRSF10B, LTA4H, SNX9, EPHB4, INTS13, SH3BP4, GOLM1, LPCAT4, CEACAM1, DMAC2, PHLDA1, IRS2, ACE, NRP1, ANTXR2, IPO8, SHB, CANT1, PTTG1IP, UBE2R2, ZFYVE16, SPRY2, MRPS27, SPRED2, SIKE1, RBM3, DUSP6, CTDSPL, BTF3, GALNT10, TRIM21, SLC6A6, ERGIC2, PTGR3, TRIM27, UBAP1, FGD6, UROS

Column: NIHMS958974-supplement-4.xlsx-RESUB_Data_S2-Unnamed_4
Caption: tumors with wild-type Ras (Figure 2C). The full classifier gene weights are provided in **Data S3**
Genes (84): STAT3, GSN, PAPLN, DYSF, PEPD, PIM1, AKR1B1, POLD3, PDE5A, HLA-C, COL8A2, RNF167, ANK3, CAVIN1, SELENOP, PURB, DCAF6, MDFIC, PHIP, PDLIM4, RARRES1, DGCR6L, PEA15, ITIH5, CDK13, SSX2IP, ALKBH5, CUL1, MUC20, BCL2L11, PNPLA8, AP2M1, KPNA1, DDB2, UPK3BL1, PNRC1, PSMB2, TPD52L1, MRAS, CAV2, IFNGR1, COG4, PTPRS, RND3, MIEN1, APLNR, STOM, INHBB, OTULIN, MPC2, SNAP29, SRRM1, TACSTD2, POLR2G, KLHL22, LLGL1, FAM20C, PM20D2, KLHL2, SELENON, ABHD12, SYNE2, LRRC58, SLC4A11, FOXO3B, NINL, CLU, FADS3, FAM111B, FMOD, NDRG1, POFUT1, COBLL1, ETNK2, LPCAT3, NFS1, ALDOC, KDM2B, NRDC, MET, LIMK2, NIPBL, GDE1, CAV1
